Paper: PMC11061298 (part 2 of 5)
Source: Rummagene, which extracts columns of genes from supplementary tables. Genes are given as human symbols even where the study used another organism, and not in the table's order.

Column: 41467_2024_47866_MOESM4_ESM.xlsx-14_-_LymphoProg-gene
Genes (402): KAT6B, PPP6R3, NUFIP2, ARID1B, DDHD1, CHD6, INPP5D, ARHGAP5, CLINT1, ZCCHC7, RBM5, MYCBP2, FCHSD2, TAF1, PBXIP1, PHF20L1, SAFB, RBM33, ZMYND8, MRE11, KMT2C, ODF2L, MAT2A, CDK5RAP2, OGA, METAP2, LUC7L, STK38, SFPQ, PCNX1, SECISBP2, ATAD2B, CDK12, NEMF, DYNC1H1, SMC1A, SREK1, NUCLEOLIN, PPP3CA, TLK2, NSD2, RUFY3, ANKRD36, FAM111A, NKTR, HPS4, UPF3A, SUZ12, H1-4, LUC7L2, HELLS, GIGYF1, SMARCA5, TARBP1, ATRX, PAICS, DNAJB14, DGKD, ARID4A, ARID4B, DDX21, MIS18BP1, PNISR, ATR, NCOA7, CLIP1, ITPR1, PPIP5K2, KLF10, CWF19L2, PPP1R12A, SMC3, WDR74, NREP, RBM25, MED13, ZRANB2, UHRF1, FIP1L1, DHX15, TMF1, PAXBP1, DCAF16, ADNP, MLXIP, BCL2, MSI2, TASOR2, CHD3, PRDM2, TOPBP1, PRKACB, ASPM, DNAJC2, HNRNPA1, ASXL1, BRAF, PSPC1, SEC63, GPBP1, SHOC2, SETD2, GIGYF2, ZMYM4, CBX5, UPF3B, ATAD2, ZFC3H1, EZH2, SMCHD1, BAHCC1, HNRNPH1, RRBP1, RIF1, SNRNP200, CDK13, RBM6, ARPP21, DNAJC10, PHF3, ANKRD17, DDX42, SPTBN1, BLTP1, NASP, MPHOSPH9, YIPF4, MDM4, PIK3R1, ATAD5, TNRC18, NUMA1, HSPD1, CIITA, SENP7, PUM2, DHFR, DMTF1, SMC2, DIDO1, ILF3, MYB, MTREX, FNBP4, ERBIN, XRN1, LARP1, PCF11, ZC3H15, USP1, TCERG1, SATB1, PTAR1, BOD1L1, CD2AP, CREBZF, ZNF518A, G3BP1, TRIM56, SMAD2, BRD4, ETV6, PHF14, NF1, LUC7L3, PCNT, FBXW7, BAZ2A, TNRC6B, OGT, PCM1, THOC2, PARP14, TPR, TRIM33, GON4L, NSD3, USP48, TMEM107, TRPM7, VPS13A, WDFY2, IPO7, PKN2, RBM39, RC3H1, APPL1, EWSR1, CTDSPL2, UBE3A, ZNF638, TTC3, SMARCC2, BBX, AP3B1, RSRC1, SPN, AHCTF1, SPEN, NCOR1, PARP1, INO80D, SRRM1, ZMYM2, ZBTB44, RNF125, ATF6B, STAG1, TIA1, FOXP1, GRK2, SSH2, SOD2, KAT6A, MACROH2A1, ARHGEF2, SRRM2, CDK6, LCOR, INTS1, YLPM1, NRIP1, ANKRD28, XPO1, SP3, PRRC2C, NIN, UTRN, RSF1, HNRNPA3, C6orf62, ARHGEF7, RNASEH2B, EBF1, CREBBP, TASOR, RSRC2, TMPO, NOP56, RBBP7, HMGB2, ANKLE2, TAOK1, PSIP1, USP34, CD46, N4BP2, RNF213, DDX17, HMGB1, TAF1D, RREB1, ATF7IP, U2SURP, SPAG9, SETD5, MYH9, ANKRD10, SRSF10, CHD2, GNPTAB, SMG1, BRD7, NGLY1, RBM26, AFF1, CEP95, MAP4K4, ANKHD1, TAF7, INTS6, PEX26, SLC35E3, EIF3A, RBBP6, MME, LRBA, BPTF, USP33, DHX36, RAD50, CHD1, RANBP2, TTC14, SLC38A1, EIF5B, ACIN1, MPRIP, EIF4B, RLIM, SRSF11, PHC3, GOLGB1, CEP170, SFSWAP, PEBP1, HERC2, CCND2, BCL11A, CENPC, POGZ, EDEM1, NSD1, TTC7A, DEK, MTF2, DICER1, BDP1, SNX2, HNRNPR, TOP2B, KMT2A, GLS, ICE2, CEP152, PRKDC, ZNF292, NPIPB5, ZFP36L2, SMC5, MYSM1, CEP135, YTHDC1, SAFB2, SLTM, PRRC2B, EIF5, RNPC3, AKAP13, CDC73, ZNF326, ELK4, CEP350, TOP2A, AGO2, SMARCA2, BAZ1A, SSBP2, ARGLU1, PRPF40A, PDS5A, SMARCA4, MARCHF7, FBXO11, GALNT7, RERE, EHMT1, PDS5B, EIF4G3, POU2F1, AKAP12, PAN3, TRIP12, HUWE1, LARS1, TUT4, MKLN1, KMT2E, SENP6, SYNCRIP, SRSF1, DNMT1, ZNF148, HECTD1, SORL1, SPINK2, UHRF2, ASH1L, JMJD1C, HNRNPU, CCNL2, FRYL, BAZ1B, PIAS2, PTBP2, CPSF6, TCF4, NCBP3, PPIG, SEC22B, TAF3, NUCKS1, GTF2I, N4BP2L2, USP9X, HNRNPA2B1, ANKRD36C, CCDC14, MYO18A, HIPK1, CCAR1, USP8, TCOF1, MYO15B, SUPT16H, UBR4, SRRT, SMARCC1, FUBP1, VPS13C, WASHC4, BRWD1

Column: 41467_2024_47866_MOESM4_ESM.xlsx-15_-_T-ALL-gene
Genes (408): CAMK4, FOXM1, MFGE8, DLG1, NONO, PRKAR1B, SUB1, SF3B2, SF3B5, H2AZ2, TMEM258, GLUL, NUSAP1, JARID2, SKA3, CBX1, SMARCC1, SREBF2, SNRPC, RHOB, NUP50, KRT72, MAD2L2, PPIB, HACD1, PPM1A, GTSE1, SAMD1, MAZ, COX6A1, GINS2, MYEF2, PFKP, LDHB, LCK, SPON2, LBR, HNRNPM, ANP32B, AIP, GNAS, CALM3, MYH10, NFATC2IP, CD82, C12orf57, MYBL2, PCNA, CDCA4, SPTAN1, IP6K2, KHDRBS1, RRM2, UHRF1, HMGCS1, GSTP1, COX8A, MED12L, TYMS, IL32, PKMYT1, TSHR, CELF1, FADS1, DDX39A, RPN2, RBM14, ILF2, LMNB1, COX6C, SRRT, GUK1, KIF20A, UBE2I, SNRPE, CKS1B, YWHAG, TUBA1A, H3C2, MFHAS1, SEPTIN6, H1-5, SEC61G, SIVA1, H1-2, UQCR10, ZAP70, PET100, PTPN7, NOVA1, WNK1, WDR62, FUS, CENPU, SEC61B, TPX2, MLEC, SSR4, RNF168, SRP14, JUND, SELENOW, ATP5ME, LDLR, MT-CO2, PTP4A2, ANAPC11, SUMO2, CENPW, ZNF385D, CALU, CFL1, SSBP3, KDM1A, ATP5MK, SSRP1, DHFR, NUCKS1, ACVR2B, DNAJC9, EPHB6, PRRC1, MSL2, SH2D1A, BIRC5, HNRNPA1, ATP5F1B, MCM7, ARHGDIB, NDUFB11, CENPV, PSMD11, PGM2L1, NUCB2, PXDN, NDUFB1, ATAD2, FDFT1, GNA15, TUBB, PSMA6, RANBP1, SOX4, ZNF445, PTTG1IP, KRT1, PCDH10, CD99, TCF7, ATXN2L, C12orf75, MLLT11, BCL11B, FBXO5, KIFC3, PFN1, JPT1, GAPDH, BEX3, SURF4, TXN, CIT, MYO7B, PLIN2, PCLAF, ZBTB16, ARHGAP32, TOP2A, RBBP4, STAT5B, HNRNPH1, MARCKSL1, CDCA5, NDST3, TRA2B, ENO2, IL2RG, RHOA, GALNT6, SUMO3, NXF1, ZNRF1, PTTG1, HSP90AA1, LEF1, IDH2, CALR, PAFAH1B3, H2AX, ADA, PPARA, YBX1, RBM8A, PRRC2A, RFWD3, MRPL57, ZNF521, FGFR1, MCM6, CKS2, EZH2, USP22, HNRNPH3, UBQLN1, SMC4, UBB, YWHAE, CHCHD2, FAM117A, CHI3L2, HELLS, FDPS, GATA3, HSP90AB1, MAL, C21orf58, ZCCHC8, HPGD, H2AZ1, GTF3C5, IGFBP5, ETFB, MAPK6, ITGAE, TRA2A, KIFC1, RALY, CD6, DSTN, CHAF1A, DNAJB6, HDGF, SNRPD2, VAT1, AZIN1, BRD7, HMGN2, PSMB2, SCAI, CDK2AP2, NCOR2, KPNA2, ALYREF, TTF1, SERTAD2, NDUFA13, TOX, SNRPA, PCBP2, IKZF2, MAP1A, UBE2C, UBE2S, CDCA7, VPS37B, CXADR, SNRPD1, PALM2AKAP2, HSPA9, PHGDH, KDM5B, ARMH1, PGD, AURKB, H4C5, ATP2A3, JUN, CDCA8, CARHSP1, GNAQ, SMPD4, ORC6, RORB, PTMA, H1-10, HNRNPA0, PGGHG, SPRY1, GPR174, IRGQ, NASP, SNRPB, DDAH2, CTBP1, ZNF428, CCND3, TMED8, MZB1, ACTG1, LAT, CD3G, CENPL, STT3B, GMFG, DDB1, RNF187, SLC25A36, EZR, MIF, HMGB1, STAM, ANP32E, SLC7A5, PCBP1, BEX1, TRIR, UBC, RAD21, CCDC34, RUNX1, MCM4, DNMT1, MANF, ATP5MF, HP1BP3, TSPAN7, FADS2, CMC2, LSM4, MYO1G, TUBA1B, RCC2, NET1, KIF22, NDUFS6, ITM2A, LRRC59, SIX6, INSIG1, SRSF2, H3-3A, LENG8, TMSB15A, CCDC167, MCM5, UQCRFS1, PRKCQ, GMNN, PSMA7, YY1, H4C3, ILF3, STAT5A, OCIAD2, IGFBP2, NKX3-1, RNF130, CAPG, CBFA2T3, ALDH1A2, SKA1, ERGIC1, TESPA1, KLF6, PITPNM2, SLC38A2, HCFC1, SET, HMGB2, CD3E, STMN1, CLSPN, PTPN2, ELOVL5, SERINC5, CKLF, FAM53C, CDT1, CDK6, HNRNPAB, CSNK2B, BSDC1, CD3D, YWHAQ, MYL6, BEX2, HSPA5, CREB3L3, B3GNT2, UBE2G2, PABPN1, SLIT1, LMO2, LSM7, CD47, GRAP2, SMARCA4, LSM2, RPA3, HDAC2, HMG20B, TRIM28, UBE2T, PA2G4, CLEC11A, PRC1, CHEK1, BTG3, MAD2L1, PSMB6, ARL6IP1, RNPS1, ELOB, DUT, CCT2, PPIA, RHOH, NDUFS5

Column: 41467_2024_47866_MOESM4_ESM.xlsx-16_-_Mono-gene
Genes (269): FCGRT, RNASEK, LAMTOR1, ATP5F1E, RPL35A, DPYSL2, CRIP1, IL17RA, HLA-DQB1, CTSH, CST3, TPP1, S100A12, HBA1, PPT1, EVI2A, BPI, BASP1, APLP2, SELL, MRPL33, ANXA5, S100A9, RPS11, ADA2, NCOA4, C1orf162, CD52, KCTD12, RPS24, YWHAB, ARPC1B, CEBPD, PABPC4, CSF3R, RNASET2, FOSL2, OGFRL1, LRRK2, ARPC4, ITGB2, MT-ND2, RPL11, PSME1, DUSP1, CD93, SERF2, ATP6AP2, VIM, RHOB, CD53, SLC25A6, TYROBP, STXBP2, LYZ, AP1S2, GCA, TNFRSF1B, PLEK, SLC2A3, TGFBI, CD36, ARRB2, PECAM1, ARPC3, PKM, VSIR, WAS, SPI1, TOMM7, SAMHD1, FLNA, RPL38, GLIPR1, RGS2, PAK1, VCAN, PLSCR1, MT-ND1, FPR1, NDUFB1, SKAP2, SERPINA1, NAMPT, TNFAIP2, LRP1, SH3BGRL3, DEFA3, TYMP, CAP1, CYBA, PLAUR, ASAH1, CLEC7A, RPL41, NCF2, CEBPB, CSTA, DMXL2, SMAP2, ATP5MJ, LYN, METTL9, MEGF9, CTSB, ACTB, LILRB3, RPL31, PYCARD, RGS18, FOS, COTL1, C5AR1, MAP3K1, ATP6V0E1, COMMD6, MARCHF1, VMP1, MT-ATP8, LSP1, CPVL, MARCKS, RETN, JUNB, FCER1G, S100A10, MNDA, CD44, GRN, RPS27A, CSTB, BLVRB, HCK, NCF1, EIF3L, UQCR11, EFHD2, BTG1, RPL39, LGALS1, GLIPR2, THBS1, SDCBP, RPS27L, MT-ND4L, FXYD5, GNG5, LST1, ITM2B, IFITM2, LTF, CFP, FTL, FGL2, SEC11A, CORO1A, RPL21, MS4A6A, PRELID1, TXNIP, HLA-DRA, TSPO, GPM6A, PTPRC, POU2F2, JAML, CD74, S100A11, RPL7, RPS28, RPL30, ZFP36, PLBD1, MYO1F, COX7B, PFN1, NPC2, GABARAP, SAT1, RPL28, APOBR, ZYX, PLP2, HLA-DRB1, GDI2, AP2S1, POLR2L, CD14, PRR13, IFI30, PCBP1, ALOX5, TKT, CMTM6, CTSD, LTA4H, IQGAP1, RPLP2, RPL34, MPEG1, MT-ND5, TNFSF13B, RPL36A, MT-ND6, RNASE2, BRI3, FGR, CTSZ, S100A8, TMSB10, SERPINB1, RPS26, ANXA2, CLEC12A, DAZAP2, S100A4, ARPC5, ANXA1, RPL23, THEMIS2, CD55, SULF2, MS4A1, HLA-DPB1, UQCRB, CAST, CD68, TMSB4X, ACTR2, CARD16, LCP1, SRGN, LAPTM5, CAPNS1, HBA2, CD48, RPLP1, MCL1, RPS13, PFDN5, B2M, ATP6V0C, CNPY3, IGSF6, PABPC1, PSAP, FYB1, UBA52, RAB31, AHNAK, HLA-B, LGALS3, LYST, CYBB, FTH1, EVI2B, HLA-DPA1, S100A6, OAZ1, RPL22, LILRB2, MXD1, SLC11A1, CD63, EMP3, AIF1, CTSS, CD302, FCN1

Column: 41467_2024_47866_MOESM4_ESM.xlsx-17_-_LymphoProg-gene
Genes (551): TUG1, BAZ2A, NIPBL, ZBED5, SLC4A7, ELF2, SH2D3C, DPYD, ANKRD10, YTHDC1, ARGLU1, BLTP1, INTS6, SLC25A36, UHRF2, BTG2, LDLRAD4, BRAF, KTN1, SNX2, ZNF827, GTF2I, SLC38A1, RBM5, MAP4K5, PIAS2, YLPM1, PNISR, ADGRA3, ZNF91, JMJD1C, INO80D, SEC63, PCM1, LCN6, KLHL24, CCNT2, USP8, AKAP9, PCSK7, UBR5, RBM26, NF1, ZNF506, NIBAN3, LEF1, ETNK1, USP15, ZMYM4, ARIH1, FAM91A1, USP33, FHIT, MT-ND3, BCL11A, HPS4, XRN1, MSI2, KDM5A, MT-CO3, TMEM131L, CLK4, ENTPD4, PRRC2C, CHD2, ZRANB2, QRSL1, WDFY2, OGA, YPEL3, NAV1, MYB, POGZ, RERE, PAPOLA, HNRNPA2B1, CCDC88A, FBXL4, BAZ2B, SECISBP2, ZNF292, ATOSA, ASH1L, SP3, HERC2, ANKLE2, HNRNPH1, DICER1, SLC35E3, BCR, TMEM243, MBD5, GALNT7, ACSS1, RLIM, TCF7L2, SMARCA4, RC3H2, GIGYF1, MDM4, CLEC2D, CLK1, RBM6, NEIL1, DNTT, CREBRF, NKTR, SPPL2B, TOR1AIP2, RBM33, BBX, TRIM22, UBE2J1, RAG1, SMAD4, SREK1, MTF2, USP24, ZNF207, ITPR1, SF3B1, ZNF254, MLLT10, ZNF37A, U2SURP, ZNF891, MED28, WASHC4, PPWD1, TBL1XR1, TRIP11, SHOC2, UTRN, MIS18BP1, ZCCHC7, DYNC1H1, DYRK1A, TRIM44, LIMD1, SFPQ, MT-CO2, PPP1R10, TTC14, PCMTD2, CD22, AP1G1, MAP3K2, IGF2BP3, TCF4, CELF1, RSF1, AKAP12, PIK3CA, SLC35A3, UPF2, CNTRL, ADNP, TAB3, MT-CYB, ARAP2, KANSL1, MED13L, FRYL, PURB, MDM2, VPS13C, NHLRC2, ARID4B, DNAJB14, UBN2, PTEN, PKD2, DYNC1LI2, GOLGB1, CD46, CIITA, PIKFYVE, FOXP1, RNF213, PHF14, KMT2C, PSD3, EBF1, TIA1, SMCHD1, HECTD1, WDR74, SCHIP1, PHF3, ZNF33B, ZC3HAV1, STAG1, RBM12B, ZMYND8, SSH2, POLR2J3, CREBBP, NLRC5, ZNF326, ZNF26, PPP4R3B, AGFG1, MEF2C, ZNF43, PRPF38B, ARID2, ZNF280D, RELCH, ANKRD11, DMTF1, TAOK1, TAF1D, SRSF11, RBM39, MACF1, PDE4D, BLNK, MT-ATP8, SETD5, KAT6B, LRCH3, TSPAN14, NT5C2, KAT6A, TTBK2, ZNF638, FUBP1, DDX17, N4BP2, PKN2, HERC4, TLE4, MBTD1, NUMB, MT-CO1, NR3C1, CEP170, ARID4A, PCDH9, USP34, ERBIN, KDM5B, GBP4, XPO1, LENG8, KDM4C, TTC17, SGK3, PNPLA7, SKIL, TNRC6B, RUFY3, CEP95, CEP350, CEP135, BAHCC1, PAG1, TTC7A, PRRC2B, SCARB2, SNX29, SETD2, ADI1, MYO18A, NDUFAF6, RCOR3, TMEM165, UBXN7, RAD50, SENP7, ZFYVE16, ARPP21, EXOC4, ABI1, CCNL2, TNRC6C, OGFRL1, CBX5, HMBOX1, GRK2, UTY, CRYBG1, MZB1, TNK2, PRP4K, RICTOR, TCF3, SH3TC1, CAND1, MT-ND5, MTIF3, CARD8, RASGRP2, ZNF518A, CENPC, PAN3, EDEM1, GCC2, ZNF117, TNRC6A, PLCG2, SF1, ARHGAP5, SPTBN1, CREB1, ETV6, ACAP2, DDHD1, NFAT5, PRDM2, UBA6, TPM4, PUM2, ATF7IP, SEC22B, MT-ND4L, BDP1, SRSF1, AFF3, LIG4, TASOR, PAXBP1, KMT2E, MAP4K4, ARID1B, TRDMT1, PDS5B, RB1CC1, POU2F1, GAB1, CNOT6L, MYCBP2, ACTR3, NCOA3, ZNF101, SMAD1, ICE2, NPIPB5, NUFIP2, YIPF4, ZBTB10, PARP14, BPTF, ZMYM2, ARFGEF1, ZMAT1, ATXN3, PTBP2, MEF2A, USP9Y, TRIM56, GLS, PHACTR1, ERGIC1, LUC7L2, SCAF11, CD2AP, TRA2A, ZMIZ1, OGT, HLA-DMB, DDX3X, MT-ND6, SSBP2, HNRNPA3, CPSF6, ZBTB20, NCOA2, CDK12, C6orf62, ZNF33A, ZNF70, ARL17B, ARHGEF7, MARCHF6, NSD3, MLXIP, DCAF16, ZEB2, SMAD2, BACH2, PPFIBP1, CD38, CHD6, FBXO11, ERCC6L2, KMT2A, PCNX1, HLA-DMA, MT-ATP6, NHLRC3, SENP6, TP53INP1, RC3H1, BCLAF1, PTPRE, PEX26, ERG, ODF2L, RAPGEF6, MYO15B, PAX5, SERINC5, ARRDC3, CDK13, PHIP, OFD1, ATR, CDK9, STRBP, MON2, ZNF124, MME, ATM, MT-ND1, STK38, ZNF644, ZFC3H1, NUP153, SOCS2, TRABD, RBM25, PTAR1, OTUD4, PPIP5K2, HELZ, INPP5D, GPATCH2L, HECTD4, VPREB1, ZDHHC17, CREBZF, MT-ND4, MT-ND2, MKLN1, CNOT2, BIRC6, RIMKLB, ELK4, ERO1B, MAN1A1, ZNF451, AFF1, RSRP1, HHIP, FAM111A, TMEM107, RNPC3, NSMF, CCAR1, N4BP2L2, RCSD1, PRKCB, LUC7L3, ZDHHC21, PPP1R12A, EPS15, PNN, INTS1, MEX3C, GNPTAB, ZBTB44, RSRC1, PHKB, FNBP4, MCTP2, BOD1L1, TRIM38, DNAJC10, MED13, INO80, NRIP1, STX16, TOP2B, LCOR, PXDN, BRWD1, CCNL1, TUT4, EWSR1, ZNF493, SLC12A6, TRIM33, ATRX, SPG7, ELK3, RPAP2, NEMF, YBX3, SOD2, ANKRD17, ATP8A1, SMG1, PHC3, ITSN2, ROCK1, UPF3B, PIK3AP1, ADD3, REL, KLF7, CNTLN, TENT2, CHD1, RNF125, AHCTF1, MPRIP, TMEM263, GIGYF2, LONP2, SECISBP2L, PDE4B, RNASEH2B, UBE3A, SATB1, CUL3, PCMTD1, SLC60A2, SYNE3, AEBP1, RBBP6, EIF2AK3, CNOT4, VPS13A, GOLGA4, MYSM1, CERK, USP9X, AUTS2, ATAD2B, CTBP2, PPP3CA, MBNL1, PHF20L1, PBXIP1, CSNK1E, TASOR2, CD34, MYLK, STX7, GPBP1, CUL5, CHD9, ZNF107, RIF1, NGLY1, FOXO1, TAPT1, RAPGEF2, EPM2AIP1, LAIR1

Column: 41467_2024_47866_MOESM4_ESM.xlsx-18_-_NKcells-gene
Genes (499): PRKCH, SH3KBP1, RAP1B, PPP2R5A, ANKRD44, HLA-A, CCDC85B, CTPS1, BIRC2, TNFRSF14, MOB3A, FYN, MT-ND1, CTSC, SERINC1, FOSL2, SH2D1B, FCMR, FYB1, RHOF, NR4A2, PPP2R5C, PNRC1, SEMA4D, SLA, ATXN7, GBP2, PRKX, UCP2, SSBP3, CXCR4, GCC2, APOBEC3C, GNLY, USP28, GPRIN3, SKIL, PLAC8, ADAM8, KLF2, KLRB1, FGFBP2, HLA-E, CYTH1, IER5, MAP3K8, NFATC2, CCNT1, GPSM3, TBX21, BTG2, RNF115, USP16, SRSF5, CAST, SLC44A2, KLHDC4, HECA, EFHD2, MGAT4A, REL, IFI16, FGD3, JOSD1, SH2D1A, CD96, OPTN, ARF6, RBM38, ATP11B, SNRK, SYAP1, RIN3, ADGRG1, CD55, CLIC3, LYST, SPOCK2, KLF13, AHNAK, TXNIP, ITGB2, CEMIP2, MLLT6, STK10, SHISA5, MAF, S1PR5, GLG1, CEP85L, IFRD1, JUNB, IFITM2, N4BP1, SIGIRR, CDK17, TAX1BP1, TC2N, METRNL, ITCH, RALGAPA1, DGKZ, NCR1, FOXN3, RAB8B, DDHD1, CCDC69, KBTBD2, RNPEPL1, PLEKHA2, DAZAP2, LBH, FCER1G, CDV3, ID2, GOLGA4, GLCCI1, RAC2, CNOT6L, GZMH, ERBIN, MT-ND3, PREX1, LITAF, TES, TGFBR3, CBLB, KLF12, ISG15, DDX6, SLFN12L, GIMAP7, SAR1A, CNOT2, SEPTIN9, CD7, MXD4, CCL4, ADD3, STK17B, CASP8, RHOC, LEPROTL1, PTPN22, CST7, IKZF3, SRPK2, TNIK, ATP8A1, EMB, FCGR3A, SPPL2A, MT2A, PDE4D, PPP1R12A, RASSF5, RNF19A, SMARCA2, PARP8, CEP78, STAT1, CCND2, ZNF800, IL2RB, TMC8, TGFB1, OTULIN, TCF25, DENND2D, TTC38, CCNH, TENT5C, ABHD2, HLA-B, PSD4, USP36, CHORDC1, STAT6, CCL5, HCLS1, PRMT2, TMX4, BHLHE40, MYH9, ZAP70, GABARAPL1, KLF3, SAMD9, ASCC3, ARHGAP30, TXK, CX3CR1, ADGRE5, DIP2A, LY6E, PSMB10, OSTF1, SLFN13, RUNX3, PRKAR1A, PDIA3, ZBTB1, RAP2B, ANXA1, SRGN, SMCHD1, SLFN5, ETS1, MIDN, MYL12B, WIPF1, P2RY8, CLEC2D, ITGB1, MT-CO2, CHST2, NCOA1, FAM107B, DDX5, NKG7, ZNF276, APOL6, OGT, BTN3A1, MBP, RSRP1, IFITM1, PLCL2, JAK3, BZW1, IQGAP1, JUN, GNA13, SP100, CYLD, PLAAT4, ITK, ARAP2, MYL12A, UBE2F, CCDC88B, PTPRJ, RASGRP1, DOCK10, TERF1, AOAH, CYBA, SKAP1, BCL9L, RAB27A, ZBTB16, APMAP, MAFF, BIN2, TENT4B, TAP1, STK4, LNPEP, ATM, IRF9, PRKACB, RESF1, YWHAZ, TSC22D3, SUN2, HLA-C, DOCK11, SAMD3, DHRS7, CD300A, CD63, KLRC1, KLRF1, RNF125, PSMB9, ZBP1, MALT1, ACAP1, MCTP2, IKZF1, PYHIN1, RBL2, SH2D2A, CSNK1D, SLC38A1, BRD10, SAMHD1, SLC2A3, ITGAL, XRN1, TMEM181, SLAMF7, ARID5A, CTSW, IGF2R, PDE3B, TAPBP, DENND1B, MT-CO3, CALM1, RNF213, KLRD1, MKNK2, NFE2L2, GPR65, ADCY7, MAPRE2, GNPTAB, PPP1CA, CCSER2, RASSF1, PXN, RGS1, SYTL3, UBB, DCAF5, SPATA13, IFITM3, MAPK1, PDCD4, SPON2, CD226, TLN1, IRF1, CD38, MSN, SIPA1, MVD, AKAP13, RIOK3, DDIT4, CCNDBP1, PPP1R15B, CREM, TRAPPC10, APOBR, NFKB1, ZNF331, CMC1, PTGER4, CRBN, ARL4C, MT-ND5, CD247, NFKBIA, YPEL3, FAM177A1, TLE5, C1orf21, MYBL1, GZMB, IDI1, CAP1, PIP4K2A, ITGAX, SYNE1, MLC1, SELPLG, ITGAM, KLRK1, RASA2, MT-ATP6, MATK, LCP1, DENND3, FKBP11, CTSD, TNFRSF1B, INPP4A, CELF2, CORO1A, SEPTIN7, WDR26, GBP5, ARHGAP45, PIK3R1, CYRIB, TRANK1, SARAF, PTPN4, PABPC1, RIPOR2, CD69, CLDND1, LSP1, AGTPBP1, IL2RG, ARPC2, LPCAT1, FLNA, STOM, RBMS1, GK5, PCSK7, INPP5D, CDC42SE1, XAF1, IKZF2, STK17A, B4GALT1, MT-CO1, STK38, ZFP36, FGR, YWHAB, EML4, DOK2, TRAF3IP3, SETX, ZFP36L2, JAK1, SACM1L, PILRB, IL16, AAK1, FNDC3B, AKNA, TBC1D10C, HLA-F, RORA, KDM6B, LPP, ABHD17A, STIM2, MT-CYB, YAF2, SLCO3A1, DNAJB14, CFLAR, LIMD2, TNFAIP3, ARPC5L, CD2, SELENOK, NIBAN1, ANKRD12, GZMA, HERC1, SYNE2, CCDC88C, HELZ, SH3BP5, ENC1, PKN1, EPB41, CD53, RABGAP1L, PRF1, CLEC2B, YPEL5, TMC6, SORL1, LRP10, PLEK, UHMK1, TACC1, ABLIM1, PIK3IP1, IER2, PAXX, DUSP2, PTPRC, CDC42SE2, LPGAT1, GNG2, LASP1, GZMM, B2M, HCST, MYO1F, APOBEC3G, SAMD9L, BTG1, PTPN7, HIPK2, RASA3, TPST2, ARHGAP9, ARHGEF1, RAB29, EIF3G, CYTIP, HSH2D, SMAD7, TYROBP, EVL, MAT2B, ARL6IP5, CD48, PTPN12, RNF166, HOPX, SEC14L1, TMSB4X, ANXA6, ACTN4, IDS, JMJD6, STAT4

Column: 41467_2024_47866_MOESM4_ESM.xlsx-19_-_MEP-gene
Genes (329): HBQ1, ALAD, WNK1, SSBP3, SLC2A1, PARVB, MBOAT2, CA2, DCK, MBNL3, UQCRQ, MT-CO3, EIF1AY, RMND5A, CDK1, AHSP, KAT2B, RGCC, ETFA, NDUFC1, TOP1, AP2A1, BCAP29, MKNK2, CMAS, CISD2, ARHGEF12, KEL, MPP1, ASPM, NUDT4, YOD1, RRM1, MT-CO1, HBD, CTNNA1, UROS, RFESD, USP15, TRIM58, METAP2, UCP2, ABCB10, DBF4, CD36, UBR2, ANKH, PIGQ, OSBP2, MARK3, LPCAT3, TCEA1, PCLAF, SMIM1, CHPT1, UBB, SPTA1, RPIA, TENT5C, HBA2, CPEB4, DEFA3, MYH10, ASAP1, PRDX2, SLC7A5, BOLA3, RBX1, EPB42, REXO2, SLC40A1, FIS1, STOM, TANGO2, S100A6, LEPROT, PIP4K2A, TUBA1C, CETN3, SSX2IP, RB1CC1, FGFR1OP2, ABCC4, SLC38A5, UBE2O, TSPAN5, MPC2, PDCD10, KLF3, ATP6V0A1, CTSB, HBM, DCAF11, LPIN2, CREG1, ERMAP, PSMF1, CDC27, GATA1, SLC11A2, LBR, FBXO9, TAB3, DNAJA4, HBA1, TFDP1, ARMC8, MT-ATP8, E2F4, ZNF451, HAGH, TMEM131L, NCEH1, NFIX, ABCC5, RIOK3, HLTF, TERF2IP, CPOX, BPGM, DYRK3, HEBP1, EHBP1L1, PPOX, ARL6IP1, USP7, EPB41, TOP2A, PLA2G12A, BMP2K, RAPGEF2, PSTPIP2, TLCD4, LMNA, UBE2H, PIP5K1B, SNX3, NOP10, FAM178B, PHF6, MYC, WDR26, FECH, SLC4A1, TANK, FKBP8, TBCEL, RANBP10, RHAG, UROD, KIAA0232, H1-0, PNP, APOC1, ALDH1A1, STRADB, SLC25A39, SUPT16H, CKAP2, ANK1, PITHD1, TFDP2, USP24, TMEM14B, RHOBTB3, AIDA, BSG, SLC25A37, NME4, SELENBP1, NFIA, PTTG1, DLGAP5, DDI2, OAT, CCNDBP1, SLIRP, BCL2L1, DCAF6, DCUN1D1, PTMS, TNS1, TFR2, CA1, GSPT1, HMGB2, GYPC, ADD2, CENPU, DENND4A, WRN, MYL4, USP9X, GYPB, DHX29, HBB, MT-ND4L, LGALS3, HSP90AA1, GPM6A, SLC1A5, NARF, HK1, ODC1, CRLS1, UBAC1, AGO2, BNIP3L, MAP2K3, DPM2, SNRPG, SSB, FOXO3, STMP1, HSPE1, FAM13A, GLRX5, ATG3, ARL4A, TPM1, SESN3, MXI1, XPO7, AKR1C3, PIM1, MINPP1, RPL21, LDB1, HMGN5, LRRCC1, CAPRIN2, JAZF1, SNCA, PPME1, SLC14A1, SLC12A6, EIF2AK1, RABGAP1L, STK11, CCNB1, RAD23A, TESC, ALAS2, USP12, ABHD5, CAST, HDGF, TMEM14C, DCAF12, RNF19A, USP32, SYNGR1, KDM7A, AMMECR1, PRKAR2B, MGST3, TRIM59, MKRN1, CLTC, SPECC1, NPM1, ZMYND8, ATP7A, ISCA1, TRAK2, ATP5IF1, NCOA4, MIMS2, C6orf89, COPB2, TAL1, KCNH2, MICAL3, TFRC, ADIPOR1, HEMGN, HMBS, GSE1, DMTN, FHDC1, HSPD1, NFE2, EP300, CNRIP1, MT-ND6, CAT, EPOR, MT-ND3, TRIM10, ATG14, RPL22L1, MT-ND1, SOD1, GCLC, CD59, GPCPD1, HECTD4, YBX3, SOX6, CLCN3, HERC1, CCDC144A, ATG2B, RIF1, ACP1, BLVRB, CDC42BPA, CENPF, KIAA1586, GCLM, MT-ND5, SEC62, MARCHF8, SRSF8, HMMR, PABPC4, CCT6A, CENPE, RBM38, GYPA, FBXO7, NT5C3A, ZBTB7A, PDZD8, ACSL6, DAAM1, KLF1, TMT1A, MOB1B

Column: 41467_2024_47866_MOESM4_ESM.xlsx-2_-_T-cells-gene
Genes (460): NR4A2, CD5, FOSL2, FYB1, RPS16, PSME2, CCL5, ZFP36, S100A10, KLF2, UCP2, ITGB2, RPS7, LEPROTL1, HLA-A, SELPLG, RPS3A, RAB8B, ARPC3, CD81, RPS18, VAMP2, C16orf54, CD69, IKZF3, RASAL3, CLEC2D, RPL27, IL2RB, PRKCH, MAP2K2, CALM1, CYTIP, PTPN4, ITK, TMSB10, RPL17, JUN, MATK, PYHIN1, PKN1, RPL30, FCMR, TXNIP, GABARAPL1, SEPTIN7, IER5, CST7, RORA, KLF3, RASA3, ARPC4, RPL26, CD6, RPL41, JUNB, S100A6, RPS15A, CIB1, RNPEPL1, C12orf75, S1PR5, RPL34, RASSF5, TAPBP, NDUFA1, ORAI1, NCOR2, PAXX, MT-ATP6, RUNX3, MGAT4A, EMP3, PPP2R5C, GNLY, MSN, GNG2, NHERF1, EIF3K, CD3G, PTPRC, AKAP13, RAB29, PXN, SRSF7, FCGR3A, EML4, COMMD6, MT-CYB, LAPTM5, ZNF276, STK10, LITAF, HLA-C, NFATC2, RNF213, PDCD4, PIK3IP1, SARAF, SBDS, UQCRB, CRIP1, COPS9, IL2RG, BTG1, OPTN, RWDD1, CNN2, FGFBP2, POMP, ZFP36L2, PRR13, EVL, PRF1, GUK1, ARF6, TGFB1, RAC2, CDC25B, APMAP, RPL38, CD2, ITGB1, COX7A2, RPL14, NIBAN1, CCDC85B, TC2N, KRT10, TBC1D10C, IL7R, UBC, ISG15, ZNF331, MRPL10, GIMAP7, PARP8, STK4, RAB27A, DDX5, FAU, CFLAR, GPR65, LCP1, ATM, RNF19A, RPL36AL, SERF2, RPS25, IL10RA, RPS27A, ICAM3, MCUB, PDE4D, PRMT2, CARD16, TMEM50A, CTSW, CXCR4, IFI27L2, RPSA, DHRS7, PSMB8, RPS10, STK17B, EIF3G, ETS1, ITGAL, TMSB4X, EDF1, GPRIN3, ZBTB1, PIK3R1, GIMAP4, CORO1A, DUSP1, YPEL3, ARHGEF3, APRT, RGS1, RPS29, ADGRE5, GZMA, GBP5, DNAJB1, CCNH, SEPTIN9, TMA7, PDIA3, NOP53, DAZAP2, SYTL3, GYPC, DIAPH1, TMX4, JOSD1, PPDPF, CD247, DBI, SLC38A1, LY6E, CCL4, LIME1, PPP1R15A, DYNLT1, TNFRSF1B, RASGRP1, CD3E, ID2, SSR2, RPL10, PLEKHA2, SH3BGRL3, CD52, ACTN4, S100A4, IFITM1, HLA-B, TGFBR3, RPL28, RPL32, RPS2, SLFN5, RPL23A, SYNE2, ATXN1, RHOF, RIPOR2, CD8B, RPL13, CCDC88C, PDE3B, PLAAT4, NFKBIA, GTF3C1, TRAF3IP3, TPST2, CD8A, AAK1, MLLT6, ADGRG1, BIN1, ARHGEF1, ATP6V0E1, SAMD3, KLRG1, PSMB10, TNFAIP3, EEF1A1, EFHD2, RPS15, OSTF1, RAB5IF, PIP4K2A, MYL12A, MYL12B, BCL11B, SELENOK, HSPA8, UQCR11, FAM107B, CDC42SE2, PNRC1, CTSC, CDC42SE1, GADD45B, SH2D2A, PPP1CA, MBP, FLNA, GSTK1, ARLN, GZMM, BZW1, HLA-F, BCL9L, SRGN, ISG20, CAST, FAM53B, SYNE1, SMAD7, BTG2, EIF1, METRNL, PSME1, ATP5F1D, TNFRSF14, SSBP3, EEF1D, ATP5MG, RPS3, AKNA, PTPN22, RPS27, YWHAB, HCLS1, EHD1, CASP4, ITGB7, RPS19, CIRBP, REEP5, JAK1, ABHD17A, UBB, TPT1, C1orf21, SIGIRR, CD3D, RPS28, APOBEC3C, MYH9, ITM2B, GZMB, KLF13, TBX21, RPL18, RPL21, IRF1, IL16, CEMIP2, NKG7, LAT, CCDC69, KIF2A, CHCHD2, MYBL1, CNOT6L, OST4, IDS, NDUFB2, CMC1, LIMD2, BIN2, CD96, CDV3, RPS4X, RNF125, PREX1, TOMM7, LYAR, CHMP4A, AHNAK, KLRB1, RBM38, BHLHE40, ARL6IP5, MAF, RPL37, FKBP11, CAPN2, B4GALT1, APOL6, RPL35, SSBP4, TES, RPS12, LBH, GBP2, SPON2, RPL18A, DOK2, RPL36, ZAP70, B2M, CBLB, WIPF1, YPEL5, ARHGDIB, RPS4Y1, STK17A, CAPZB, SLA, RPL7A, SIPA1, CD226, APOBEC3G, TLE5, MED10, SUN2, HLA-E, ATP5F1E, JUND, PSMB9, SHISA5, TSC22D3, SKAP1, CYBA, SRP14, PFDN5, ARL4C, RBL2, RPS14, FYN, CD7, CYTH1, RPL19, ANXA1, RPL11, CFL1, RPL10A, RNF166, CD53, RPL29, CCSER2, ARPC1B, CLEC2B, P2RY8, KLRK1, TAP1, CREM, POLR3GL, HERPUD2, UBA52, BTN3A1, PFN1, CFAP97, CDC42, TMC6, MRPL54, ARHGAP30, RESF1, SLAMF7, LSP1, IER2, ARPC5L, HCST, MXD4, RPL3, ARAP2, FKBP8, SPOCK2, GPSM3, YWHAZ, TENT5C, CAP1, PHACTR2, CD48, NACA, DUSP2, RPS26, ANXA6, RPS21, KLRD1, TUBA4A, GZMH, MT2A, IFITM2, ARHGAP9, TRMT112, ARID5B, IL32, ATP5IF1, MYO1F, STAT4, ARPC2, SAMD9, RPL35A, MT-CO3

Column: 41467_2024_47866_MOESM4_ESM.xlsx-20_-_DC_myeloid-gene
Genes (653): POLR2L, CSTB, LAMTOR4, SH2B3, IL10RA, FBP1, RPLP1, TPM3, HLA-C, PEA15, MTPN, PPA1, CLTA, RHOG, PABPC4, NDUFB3, ATP5ME, RPL39, PTPN18, S100A10, SYK, COTL1, ADA2, CACNA2D3, SNRPB2, RPL12, TES, IL16, HCLS1, DUSP3, B2M, DDIT4, SUPT4H1, RPS29, NAA38, RPLP2, ACAA1, MT-CO1, MARCHF1, RPL36AL, CSF2RA, PGK1, CD163, IFI30, GADD45B, CYBA, RPL37, VDAC1, ATP6V0D1, RPS15, NR4A1, ATP5MJ, FGL2, CLIC2, GSTO1, PON2, IL13RA1, AP1S2, CASP1, FTH1, WDFY4, CEBPB, TAGLN2, PAK1, CD83, TNFSF13, GSN, PLD4, TXNDC17, RPL34, PSMB1, EVI2B, HMGN3, BLVRB, COX5A, EVI2A, ZYX, NDUFA6, TNFSF13B, MYO1F, RAP1A, ATP5PD, EIF3E, EMILIN2, RPL29, COX4I1, GPR65, HLA-DRB5, GSTP1, ATP6V0B, MT-CO3, SULF2, EIF3H, LILRB3, CAST, DNAJC15, RPS24, COMMD8, TBC1D9, BST2, CIAO2A, PTRHD1, GLRX, RPS6, MRPS24, RPS10, STX11, RAB32, RPS15A, ACP3, LMNA, TRIB1, TPI1, RPL23, VCL, S100A11, PRDX3, RPS12, SAT1, RPL15, RPL8, RPS8, PHACTR1, REEP5, AKIRIN2, TPP1, CD302, SCP2, LYZ, RPL4, PRMT2IP, DEFA3, IGFBP7, PLEK, RPL11, JAML, WARS1, ATG3, CAPN2, RPS9, NDUFB5, CD33, OSTC, SRGN, TGFBI, CD63, ARL4C, IGSF6, ROMO1, TMT1A, ENO1, PLP2, RPS18, COX7A2, CNN2, ARPC4, CLEC10A, IL18, NDUFAB1, IMPA2, ARLN, RTN1, ADAM8, TET2, AHR, METRNL, RAB5C, CMTM6, ERP29, CALM1, ALCAM, RAB31, ATP5F1D, RPSA, PSMA4, APRT, BASP1, RGS1, RPS19, IFNGR1, GPSM3, RPL27, ATP5MC2, ADAM28, HLA-DMA, RPL9, ATP5MF, NPC2, CNPY3, PSMA1, NFE2L2, RNASE6, GABARAP, SPI1, CSTA, MAN2B1, CXCR4, TMEM109, AHNAK, MFSD1, ENTPD1, SGK1, VPS35, NDUFB1, CEBPD, ATP5F1B, RBX1, COX7B, CES1, LY86, MICOS10, CDC42, DECR1, THEMIS2, UQCR10, CD53, SH3BGRL3, ATP6V1F, VSIR, PLAUR, TYMP, NME2, MTDH, ATP5F1A, MNDA, PLBD1, RPS2, CYC1, STAT6, CAPZA1, RPS27, PPIA, PPT1, BORCS5, RPL35A, STK38L, RNF130, CIITA, COMMD6, TRAPPC5, CD48, LAMTOR1, SCIMP, ANXA1, CAP1, ATP5F1E, APAF1, ADISSP, ACER3, RPS4Y1, RIN3, PILRA, IFI16, CNPPD1, SELENOK, RPL24, RPS7, SNX10, CSF1R, TYROBP, FTL, MGST2, APLP2, RPS26, PARK7, RPS16, CD1D, SEC11A, HLA-DQB1, UXT, GRN, CLEC12A, SUB1, NDUFA1, CYTIP, RBIS, LGALS9, SH3KBP1, M6PR, IRF8, CCDC6, TMSB10, POU2F2, HINT1, PLEKHO1, CYRIB, RPL38, ZFP36, UBA52, HAVCR2, EIF3K, ID2, CPPED1, YWHAB, GLIPR1, RAC1, CST3, COX6C, HDAC9, OTULINL, NOPCHAP1, RPS11, SCO2, PPIF, ZNF106, ATP5MK, PSME1, CD4, RAP2B, GPR183, CORO1A, NFKB1, FCN1, YBX1, OGFRL1, VAMP8, RGS19, EEF1A1, FES, PCBP1, UQCR11, BRK1, SLC8A1, VIM, RPL13A, CD1C, COX7A2L, KCTD12, OAZ1, CXCL16, BTF3, MYD88, SELPLG, CTSB, RNASET2, FLNA, EEF1G, DAPP1, SLC25A3, NDUFA2, SYAP1, RPL6, DEGS1, SAMHD1, UQCRH, RPL27A, NIBAN1, BID, LILRB4, ACTG1, ATP5PO, ITGB2, HADHA, PPP1CB, HLA-B, IFITM2, SEMA4A, MALT1, PRCP, LAP3, ECHDC1, FOSL2, SERF2, CFL1, RSL24D1, SH3BGRL, OSTF1, HLA-DRB1, LGALS1, ATP6AP1, RPS17, HCK, ACTR3, PLXDC2, LSP1, CFP, SLC15A3, GNG5, DSE, NDUFA12, NAGA, IFI27L2, TOB1, UNC93B1, RPS3A, DHRS7, SPATS2L, COX17, RPL10A, MCL1, RPL36, BRI3, TBCA, RALA, HBEGF, NOP10, NDUFC2, SH3BP5, OSBPL11, DBI, ATP6V0E1, FGD2, ST14, CLEC2B, CRIP1, PGLS, MAP2K1, RNASEK, RBM47, IGFLR1, LITAF, ATP5PF, PSME2, C1orf162, PFDN5, RILPL2, TMEM154, RPL37A, ALDH2, RGS10, THOC7, PLSCR1, MYCBP, MPEG1, CD74, RPS14, COPS9, PFN1, RPL32, GDI2, OST4, CD86, RPL28, LGALS2, PSMB10, SIRPA, LAMTOR2, NOTCH2, SNX3, IQGAP1, EEF1B2, PSAP, MT-ND1, SSR1, LGALS3, FCER1G, SKAP2, RPL18A, PKM, SLC25A5, IL6R, ARPC5, SNRPG, GPRIN3, KGD4, RASSF5, EIF3L, HLA-DRA, CLEC4A, RPS21, RBPJ, NCF2, SMAP2, RPL5, NSA2, ARPC3, FOS, GABARAPL1, MAP3K8, MYL12B, HACD4, CDKN1A, TLN1, JAK2, RGS2, IFITM3, MYL12A, AOAH, VASP, S100A4, ADCY7, ITGAX, ABI3, RPL41, AP2S1, CDV3, ITM2B, GNAI2, UQCRB, ICAM3, FAU, PRELID1, LST1, HLA-DQA1, KYNU, RPS13, HEXB, ANXA5, CHCHD2, POR, CAT, ENHO, GLIPR2, SHTN1, FLOT2, ATOX1, TOMM6, HLA-DOA, ATP5PB, CKLF, POLD4, CTSS, HLA-DPB1, ANXA2, LYN, CPVL, ADAM15, NICOL1, RPL18, COX5B, TMEM14C, PABPC1, RPL21, RPL35, FXYD5, SLC25A6, NRGN, UPK3A, DDX21, ARL5A, HLA-DPA1, PRKAR1A, RARA, ACTR2, ZNF385A, UQCRQ, SNX17, CHP1, NACA, RPS23, VEGFA, FCER1A, GHITM, CARD16, SERP1, SYNGR2, RNASE2, EMP3, RPL19, STK17B, QKI, KLF4, COX8A, TNFRSF1B, CAPG, RPL23A, RGS18, ATP2B1, TAMALIN, TIMP1, MS4A6A, NDRG2, TOMM7, ITGB7, APOBR, CRTAP, LCP1, PHACTR2, MYL6, NDUFS4, RPL30, CPNE3, AIF1, HIGD2A, ATP5MG, RPL22, RPL3, CD300A, BLOC1S1, CALHM6, RPS25, WDR83OS, MX2, POMP, ARRB2, NDUFS7, FCGRT, CTSZ, TSPO, RPL7, IRF5, HLA-DMB, ROGDI, PYCARD, GABARAPL2, HLA-DQA2, TMSB4X, ATP5F1C, ARF6, BCL6, PFDN4, ZNF503, RPS27A, TMA7, RPS28, LACTB, RPL17, DPYSL2, SELL, GPAT3, SNRPF, S100A6, EFHD2, TPT1, FGR, CAPNS1, RNH1, COX6B1, JUNB, RPL31, WAS, RPL26, CLEC7A, TMEM273, PRR13, ARPC1B, SPECC1, LAPTM5, COXFA4, RAB7A, BHLHE40, BATF3, KCNK6, KLF10, NDUFB2, RPL36A, ATP5MC3, RPL14, AREG, TNFAIP2, RASSF4, COX7C, PREX1, TRMT6, EIF1, SMIM26, COX6A1, KIAA0930, LRRC25, CTSH, RPS20, ACTB, MRPL33
